Paper: PMC13523090
Source: Rummagene, which extracts columns of genes from supplementary tables. Genes are given as human symbols even where the study used another organism, and not in the table's order.

Column: SIM-45-0-s001.pdf-8-Gene
Genes (23): RORA, IL17A, GLB1, AKR1A1, FAIM2, AKR1C3, NMNAT3, NAT1, ALDH1A3, NPAS2, MSH3, POLE2, LDLR, CYP1A1, MAP2K2, IL18RAP, TGFB2, ENPP3, ERCC6, GSTZ1, MTHFD2L, LIG1, LINGO2

Column: SIM-45-0-s001.pdf-9-Gene
Genes (21): MSH3, NEU2, TGFB2, NEGR1, PARP2, CD38, GLB1, LINGO2, ERCC3, MGST2, TGFBR3, RORA, CYP2E1, CYP2F1, FAIM2, BHLHE40, ERCC5, AOX1, NPAS2, IL9, POLE2

Column: SIM-45-0-s001.pdf-10-Gene
Genes (10): LINGO2, ENPP3, OGG1, MTHFD2, LIG1, TGFB2, RORA, XPA, UGT1A8, MNAT1

Column: SIM-45-0-s001.pdf-11-Gene
Genes (7): LEPR, GSTM5, NADK, NEGR1, SEC16B, GSTM2, TGFBR3

Column: SIM-45-0-s001.pdf-12-Gene
Genes (24): ERCC3, CCND3, NR3C1, RAD23B, CUL1, MTHFD2L, MAN2B2, CRHR2, NMNAT2, ENPP3, NEIL3, OGG1, UCP1, AKR1C2, TFAP2B, NPAS2, EBF2, ADH1C, EGFR, EPHX2, AOX1, PER2, ADH7, NAT2

Column: SIM-45-0-s001.pdf-13-Gene
Genes (23): BTRC, PNP, CYP2C19, NKX2-1, UCP2, MGST1, AKR1C2, BRCA2, KRAS, PTEN, CYP2C18, ERCC6, RORA, FAIM2, TDG, PARP2, GTF2H1, BCAT1, MNAT1, ABCC8, MTHFD1, DNAI7, RAD51

Column: SIM-45-0-s001.pdf-14-Gene
Genes (7): CHEK2, MAP2K4, PLA2G6, RORA, INSR, IL16, MMP25

Column: SIM-45-0-s001.pdf-16-Gene
Genes (12): FTO, BCAT1, DNAI7, GLB1, NPAS2, EBF2, RORA, NEGR1, TGFBR3, EGFR, RORB, LINGO2
